Gene lists read by software from the paper's tables and supplementary files (Rummagene). Names were converted to human gene symbols, whatever the organism studied; row order is not kept.

Genes (5): XPO6, CSE1L, XPO1, XPO7, XPO5
Column: 3645641.f1.pdf-1-XPO7

Paper: PMC11774578
